Paper: PMC8618941
Source: Rummagene, which extracts columns of genes from supplementary tables. Genes are given as human symbols even where the study used another organism, and not in the table's order.

Column: jpm-11-01059.nxml--Gene_Name
Caption: grouped to common pathways using the ‘Gorilla’ software. The protein expression is described in **Table 2**  Significant proteins according to proteomic analysis and their related pathways of expression—A normal test was used on the fold change (presented on a log scale) to compare the expression of each protein between the “good prognosis” and the “poor prognosis” groups. p-values across all proteins were adjusted to control the false discovery rate (FDR)AKR1B10APOBC1RLC5C8ACD163CHGACMA1DEFA5GCGGP2HLA-BHSD17B13IGFBP2IGLV3–10KRT31KRT85LEFTY1LFNGLOXL1MXRA5OLFM4OLFML1OSCARPROM1PXDNTNFSF13DPEP1MEP1AMMP12MMP7ADAMDEC1ENPEPMETAP1MSH2MCM4
Genes (35): ADAMDEC1, AKR1B10, APOB, C1RL, C5, C8A, CD163, CHGA, CMA1, DEFA5, DPEP1, ENPEP, GCG, GP2, HLA-B, HSD17B13, IGFBP2, KRT31, KRT85, LEFTY1, LFNG, LOXL1, MCM4, MEP1A, METAP1, MMP12, MMP7, MSH2, MXRA5, OLFM4, OLFML1, OSCAR, PROM1, PXDN, TNFSF13
